Paper: PMC9840318
Gene lists read by software from the paper's tables and supplementary files (Rummagene). Names were converted to human gene symbols, whatever the organism studied; row order is not kept.

Column: 12903_2022_2704_MOESM1_ESM.docx-2-Id; 12903_2022_2704_MOESM1_ESM.docx-2-Label
Caption: 858 miRNAs were retained, and 208 OSCC-related significant DEmiRNAs were identified. In periodontitis data (GSE547**1**)  Additional file 1. Table S1a. Differentially Expressed miRNA in Oral Squamous Cell Carcinoma (GSE45238). Table S1b. Differentially expressed miRNA in Periodontitis (GSE54710). Table S2a. Co-DEmiRNA-Gene Minimum Network. Table S2b. KEGG Pathway Enrichment Analysis of Co-DEmiRNA-Gene Network. Table S2c. Reactome Pathway Enrichment Analysis of Co-DEmiRNA-Gene Network. Table S2d. Gene Ontology-Biological Process Enrichment Analysis of Co-DEmiRNA-Gene Network. Table S2e. Gene Ontology-Molecular Functions Enrichment Analysis of Co-DEmiRNA-Gene Network. Table S2f. Gene Ontology-Cellular Component Enrichment Analysis of Co-DEmiRNA-Gene Network. Table S3. The Transcription Factors of 11 Co-DEmiRNA. Table S4a. Co-DEmiRNA-TF Minimum Network. Table S4b. KEGG Pathway Enrichment Analysis of Co-DEmiRNA-TF Network. Table S4c. Reactome Pathway Enrichment Analysis of Co-DEmiRNA-TF Network. Table S4d. Gene Ontology-Biological Process Enrichment Analysis of Co-DEmiRNA-TF Network. Table S4e. Gene Ontology-Molecular Functions Enrichment Analysis of Co-DEmiRNA-TF Network. Table S4f. Gene Ontology-Cellular Component Enrichment Analysis of Co-DEmiRNA-TF Network. Table S5. Co-DEmiRNA-Compound Minimum Network
Genes (63): WEE1, CLIP1, PPP2R5C, FOXO1, ZNF217, SATB2, GRIN2D, LATS2, COL1A2, DYRK1A, TXN, GIGYF1, CDK4, MNT, LAMC1, CBX6, ID4, ABCF2, PABPN1, G3BP2, H3-3B, TMBIM6, MEF2D, LMNB2, CHD7, FBN1, RDX, SETD1B, COL1A1, FGF2, KLK10, AP2M1, ARF6, NOTCH2, ACVR2B, NFIC, RORA, RHOBTB1, LONRF2, HAT1, CD40, MBD4, ARHGAP5, NUCKS1, SERPINE1, BTF3L4, CDK6, ELAVL1, PIM1, BRWD1, BTG2, PPP2R2A, USP14, ITGA5, EFNA3, FOXP1, RHOA, COL4A1, ZNF207, ZNF460, ABCA1, IGF1R, DNAJC10

Column: 12903_2022_2704_MOESM1_ESM.docx-8-Term
Genes (235): MYOD1, MYB, BCOR, NR2F2, CNOT3, BACH1, TTF1, GATA1, TFAP4, NFYC, SP2, HOXA4, BMP2, BRCA1, PBX3, WDR5, RARA, CCNT2, TRIM24, KLF1, CREB1, EGR1, TRIM25, PIAS1, ING5, SRF, FGFR1, ETV1, CHD1, STAG1, YAP1, SOX4, TCF12, PBX1, FOSL1, HDAC4, BATF, SOX2, IRF1, CDK8, PDX1, MYC, CHD2, TP63, SMAD1, E2F1, NRF1, STAT1, JMJD1C, NFYB, KLF5, LARP7, NFIC, TBP, SMAD3, TP73, HOXA6, BRD4, USF2, TAF1, SIX2, BHLHE40, POU5F1, JUND, ERG, KDM4A, HNF4G, ELK1, SETD1A, PPARG, ESR1, NOTCH1, ZBTB17, TAL1, FOXA1, RUNX1, CEBPB, RFX5, NFE2, NFE2L2, TCF4, E2F6, RELA, ASXL1, CDK7, KDM4C, GATA2, PHF8, NCOR2, SP4, DDX5, KDM2B, EBF1, BCLAF1, USF1, NFKB1, E2F4, SREBF2, CREBBP, IRF4, MYH11, GABPA, SPI1, EP300, SUMO2, OTX2, CDK9, RBBP5, ZBTB7A, TNF, RUNX1T1, SP1, LMNA, FOS, NR3C1, CHD8, EZH2, KDM1A, TCF7L2, UBTF, KLF11, TAF3, SMC1A, INTS11, FLI1, NR1H2, ARNT, BACC1, KDM3A, ZMYND8, NELFE, MAX, FGF21, RUNX2, FOXK1, GTF2B, MED1, HDAC1, POU2F2, GATAD1, ID3, ATF3, LMO2, HMGN3, BCL6, ING2, ETS1, KAT7, ZZZ3, HIF1A, MAFK, AFF4, BRPF3, RAD21, AR, REST, FOXA2, PAX5, RBPJ, KLF4, ATF4, SMC3, HSF1, SREBF1, ZNF750, HNF4A, THAP1, HCFC1, NKX2-1, SNAI2, KMT2D, BCL3, ETV5, RUNX3, CTCFL, MYCN, ATF2, SUPT5H, TFAP2C, MBD3, CBFB, NFATC1, SOX9, BMI1, PML, CXXC1, BRD3, LEO1, HDAC2, TGFB1, KDM5B, MXI1, GTF2I, BMAL1, EPAS1, NR4A1, ATF1, ESRRA, MAFF, CTCF, HDAC3, CEBPD, RCOR1, CEBPA, PGR, MITF, DNMT3A, ZNF143, JUN, JARID2, BRD1, STAT3, YY1, TFAP2A, FOXO1, TP53, SUZ12, TCF3, ELF3, KMT2A, ZNF263, TRIM28, HEY1, GATA4, TEAD4, ELF1, ZEB1, NR2F1, MAZ, NIPBL, NFYA, GATA3, SIN3A, FOSL2, CBX3

Column: 12903_2022_2704_MOESM1_ESM.docx-9-Id; 12903_2022_2704_MOESM1_ESM.docx-9-Label
Genes (9): TP53, E2F1, YY1, MYCN, ESR1, EPAS1, JUN, HIF1A, ELK1
